Paper: PMC12790588 (part 3 of 3)
Gene lists read by software from the paper's tables and supplementary files (Rummagene). Names were converted to human gene symbols, whatever the organism studied; row order is not kept.

Column: mmc2.xlsx-Brain_Substantia_nigra-gene_name; mmc3.xlsx-Brain_Substantia_nigra-gene_name
Genes (2107): AKAP3 CDC20 CAST RHCE CPLANE2 TNFSF12 CSGALNACT1 CD46 ZNF232 ITGB6 SKA2 TXNDC15 TOX4 TBC1D4 DCDC1 SPTBN1 PHF24 INTS8 ZNF525 BGLAP PCDHB13 ECHDC3 TYSND1 EBLN2 ASNSD1 NOSTRIN YBEY NKAIN2 BAIAP2L2 SPECC1 ACTR8 MILR1 SCAP CD151 POMZP3 AKR7A3 WAC LINGO1 UNC119B AURKC ERAP1 CEP89 STYXL1 SLC25A26 MSANTD2 NSA2 LMAN2L GOLGA8N CLBA1 PPWD1 LTBP3 AKNA ELOVL7 HACD2 LAMTOR3 FGF9 CCDC167 FYB2 NAAA PRMT7 NLGN1 TNFAIP6 RMI2 WNT6 C4B SLC35E3 HNRNPA1L2 RPH3AL UPK3B CD63 OR2W3 PCDHAC2 SNTG2 CORO7 WASF3 ARVCF CGAS FRAT2 HAX1 CDH20 CHPT1 ASAH2 MASTL MRPL43 DNLZ SYCE1L NMRK1 HSD17B12 STX6 FKBP8 ZNF483 CENPV PEMT CLECL1 HLA-DRB5 RBL2 MAN2C1 C19orf84 ZNF468 CAPN8 IL33R KDM1B GPC2 STARD3 CARHSP1 PYROXD1 GPR180 PACRG TXNDC16 GCDH ANXA13 TRPV2 CBLN3 KCNK5 RAD9A PPP1R7 PLEKHB1 LTF BLOC1S2 PYCR1 GSTM5 CDK11B CDC7 ZNF107 CIAO3 DPM2 LRRN1 ZNF595 CFAP43 EBPL CBS TRIM4 JAKMIP3 PPP2R5C RRM1 RRP15 CCDC74A ZNG1B ZNF544 TRMT1 PROCA1 ZNF292 ZGRF1 TRAP1 HTR1D NELFB LDAH GALNT7 ZNF600 TDRD12 IQUB PBLD HPR SCO2 CASTOR1 TAFA1 CNPPD1 SULT1C2 LYRM4 C1orf174 BPHL ZNF880 PROM1 SNX31 SLC9A3 RNF182 KCNMB1 ASL CD300A CAPN9 PEX5L MMP23B FAM110D CENPX PTGES2 S100A1 ABCC6 SNX16 CES1 RAB6C ABI3BP ABCF1 SH2D6 RFX8 DNAJB5 SPATA20 COX6A2 PTPRH CRABP1 TMX1 MPPE1 RGPD8 GATD3 PI16 HERC3 WWOX MUL1 CCDC61 PRCC SMC2 ZNF443 CRHR1 ZFR2 CABCOCO1 ECRG4 ALDH1L2 CCDC190 ZNF680 OXGR1 BACE2 RNF40 CDK2AP1 TBC1D2 ZNF626 KPNA1 GNAZ TMEM86B HHATL C3orf70 MGRN1 AMIGO1 EHF SLITRK3 MTPAP PDCD1LG2 HEBP2 PNPO RNF144B UPK3BL1 PVRIG NUDT19 SLC25A34 WNT2 LRRC9 GNA14 DNAJC15 ZP3 PRORP SPIN1 NPIPA1 SIAH2 TMPRSS5 SRD5A3 FAM131C NUTM2A RAPGEF3 TRIM38 MTBP TXNDC17 NME2 TNPO2 DHRS1 RMDN1 ANGEL1 STAG1 TNFRSF10C GRIN2A PVR SCLY MRPL34 CCZ1 SULT1A2 NUDT13 CDC25B ZNF181 MRM3 CEP164 C12orf60 ATOH8 TUBA1C ANKRD36C IRS1 TICRR KCNN4 ASRGL1 XRRA1 TBC1D3D TMEM176A NPHP4 ASTE1 TCTN2 CASP7 CROT GINM1 SCRG1 SLC4A1AP FAM89A NFATC3 VARS2 OTOS POU5F1 HAPLN3 RAD51 CPT1B TMEM141 BARD1 MIS12 CALHM6 RCAN3 ZNF616 MRPL14 MMP10 CTSH TSC2 PARP9 SIAH3 CRAT ROPN1B PYROXD2 ALDH16A1 DUOXA1 AADAT SPNS3 PPM1K ANKRD65 NDNF ERV3-1 HNRNPH1 ANO7 TTF2 OLFM2 ABLIM1 TNFRSF4 DEMA1 TTC23 TBX19 ATP6V0E2 ZNF561 CD2 ERICH5 RDH12 PDXDC1 C20orf203 TFRC AP2M1 SCIMP ARL3 CNIH1 RPRD1A EXOC2 SIRAL2 ATIC TTC14 ODAPH WDR91 EFL1 ELP3 ULK4 CLDN12 FAM151A HEATR3 KLHL36 ETV7 NBR1 TRIM66 FGGY ATP23 POLR2J2 MAPK6 PARP2 ADAMTS18 CLYBL MMRN1 SEPTIN10 SPATC1L TIMM23B ZNF786 CDIP1 INPP4B CKAP2 PLSCR4 SENP2 SYT16 PRKAR2A CNTNAP3B FAM3B MCUR1 TEKT3 CFAP251 ENPP1 KPNA6 SERHL2 ZNF320 USP14 MRPL12 DHRS4L2 PCDHGA6 NQO2 GTF2A1L CSGALNACT2 KRR1 NAALAD2 ZNF607 NAXE MAEL JARID2 MRPL46 HSDL1 MDH1B HLA-DPB1 SCRN2 ABCA6 TNS3 MSX2 ALG8 CLEC18A ZDHHC14 AIF1L TIAL1 PSD3 NUDT9 PCGF3 TREX1 IKBIP CCDC90B GNB3 EFHB RND2 HAGH COMMD2 STPG1 CCDC66 BTNL3 POP5 SGK2 INCA1 MECR EEF1AKMT3 PCARE RHPN2 KBTBD12 LARP7 GSDME E2F1 VAMP3 SLC27A6 TUBB2A STRC RAD51C SCPEP1 LARS1 SH3YL1 SLC39A6 ZSCAN18 COX19 PIM1 LBH CMTR2 ATG10 ZNF737 WNT3 STXBP6 POLR2M CYP4F11 STMP1 TPSB2 MYLK2 CPB1 TLR10 MDC1 ACOT1 ZNF124 TSPAN15 MRM1 AKIRIN2 FKBP5 CHD5 OXER1 DDX11 C2CD3 MMAA ITGB3BP UBAP1 IRAK1BP1 TSR1 TMEM255B CCDC127 CLASRP ZFAND1 MAPDA KIF25 GSTT2B FAM171A2 SLC26A11 MFGE8 KLRC2 RIOK1 SH3PXD2B TTC4 SAXO2 PDE2A ZKSCAN8 SPPL2B DMC1 EPCAM RAB11A ZNF34 ATP6V1E2 C11orf68 DENND2A MAU2 SMDT1 ZNF415 TSFM PSD4 ERO1B NEK1 LNP1 SPATA6 TRMT10B NDUFAF5 AFG2B TACC3 HLA-DOB TRIT1 ORMDL1 SPATA7 CACTIN FAM47E SERP1 HAAO BDH2 AFG1L PHACTR2 S100A10 ATP5MC2 NCOA1 NBEAL1 MAF1 CAT MGST2 TMEM209 MPHOSPH6 RAB3IL1 STX19 S100A13 TCFL5 ZAP70 FFAR3 TECTA DNAH7 ZNF467 CCDC59 PSMG2 UPP2 NCAPD2 ALDH8A1 OSGIN2 IL10RB SRA1 NT5C3B FZD3 TTC32 OXLD1 APMAP L3MBTL4 MRPL10 APIP RPA2 SLC35E2B WDR54 EIF4E3 OSGEP FASTKD1 IL18R1 BORCS8 MYRFL GCSH PEX6 ERCC6 LIG3 SHISA2 CCDC93 C2orf68 PSMD13 ZNF718 DNM3 ORC1 RASGEF1B SPTBN5 MCM4 PDE1A MRI1 DPP6 TMC4 BAIAP3 ARL17B CNGA1 B3GAT3 RPL36AL PDCD5 TRIB3 RFC4 SURF6 OLFM1 INAFM2 NODAL AP2B1 USP6 SOHLH2 CEBPZOS ISCA1 FMO2 OGFOD3 LY75 TRAF3 RPRD2 WFIKKN1 ASPHD1 TMEM8B COMMD10 MS4A14 IPO8 PDZD8 SMIM35 GTF2H2 TUT4 MOV10L1 UGT2B17 GRK1 ISM1 FNIP2 TADA1 PEX11A ALKBH3 KRTAP5-9 CLUL1 CDO1 DRICH1 ERICH2 PRRC2B ANKRD36 SAR1A SERINC2 DNAH1 SUSD2 IL20RB PEBP4 XPC SLC26A8 LGSN AS3MT MRPL18 H1-7 ZNF404 SGIP1 ANKMY1 MOCOS ZNF257 JMJD7 CEACAM19 HBEGF H3C6 ECE2 GTF2IRD2 ZMAT2 COL28A1 TMEM161A MYO7A MRPL19 INTS12 EFCAB11 TLCD3A CNDP2 ZNF625 KBTBD8 TAF1C MAPK12 SLC22A5 PPM1N D2HGDH STX18 ZNF254 ULBP2 UPF3A NSUN7 LYRM9 RPF2 GOLGA8H TRIM46 KANSL2 CYP4F3 HLCS PLAC8 COQ10B SEMA3F KYAT3 TSPAN11 COA6 ZNF106 KCNQ3 PIWIL2 PRMT1 HSD17B14 SIGLEC10 KCNK1 CERS1 SH3BP2 SEPTIN12 RIIAD1 ABCA3 MITF ZNF429 IL7R TMEM63A TM2D3 ZNF286A EBNA1BP2 NPIPA5 SAMD11 EPB41L4A RPS23 ANO5 GPIHBP1 ST7L RNF39 H3-3A UCN NKD2 NLRP2 WNT7A LPIN3 GRID2 TUBG2 ANKRD36B PPME1 SLC35D3 C19orf12 CLCNKB ZNF432 B4GALNT1 AP4M1 THG1L TRIAP1 CEACAM21 FKRP YWHAH LIF THBS3 SH2D7 ZNF100 PWWP2B RWDD2B LAT GRHPR ZDHHC24 EIF3F MYH1 PILRA TCEA3 ADAD2 ACSF3 TVP23C ZNF77 NOTUM MBLAC1 PCDH20 RPAP1 HABP4 HLA-C TAS2R4 KANK2 ENGASE CCL2 TMEM143 PIGZ SLC7A9 MARCKS LSM7 FBLL1 SP6 DCP1A CTSF FOXRED1 HEATR4 MRPL21 KRI1 WIPF1 STAP2 RPP14 METTL27 MGMT HBS1L NR1H3 CDS2 ZSCAN21 PROM2 TSGA10 OCIAD2 ZNF471 PNLDC1 CTSZ FASTKD4 OMA1 C4orf50 CAMLG NAGK CPNE3 COL5A1 COX10 CNOT8 TBCEL MGAT4C GNE CHST9 PRKAA2 TRAPPC4 COX15 ITPRID1 ITGA4 ABLIM3 HEATR5B AMH ETV5 HLA-G KNSTRN ARL6IP5 TAPBPL USF2 NMRAL1 DSE BCL2L2-PABPN1 ANKRD9 NCMAP ZNF852 ZNF770 EFEMP1 EFCAB13 MARCO UROS UBE2S SH3BGR PGPEP1L MISP3 HIGD1A TMEM98 WASHC2C TVP23B TOMM7 MGAM PLA2G12A CNKSR1 PHF2 KCTD3 HSD17B1 MBLAC2 NCKIPSD GBP3 AKT1 FOXD4L1 SRGAP2B R3HDM4 SYCE3 RRP8 PJVK FSD1 PEPD FAM177A1 LRRC40 IVL ANXA11 SNX19 SEMA3E YPEL5 PTGR2 PNMA8A NRBF2 APTX FN3KRP TBX6 B4GALT6 CDRT4 WDR33 FAM229B MED12L CCZ1B DDIT4L MAP6D1 LY6G5C NPY2R AMPD3 TYW1B TEX14 NMBR SLC1A7 NKAIN4 PRKD3 BMF PGPEP1 PRPSAP2 TOR3A CYP2A7 EXOSC6 SIGLEC14 LY6K RPS24 TCF19 SPIRE2 PTPN18 ALDH3A2 AK9 DDX55 ZNF500 NBPF14 ARF3 TDRD5 POLR1D RWDD3 STAG3 ZNF530 FAHD1 ETNK2 SLC19A3 ICMT ARHGEF39 ANKRD49 TTLL4 CENPQ DDX50 CDK5RAP3 FBN2 CCDC80 DLL4 RPS18 FAM227A PPM1M LIMD1 TCP11 C4orf33 KLKB1 ANAPC13 CHMP4B ZNF260 TSKU HSBP1L1 CREBBP CNNM3 RAB27A ADGRE5 TMEM181 LRWD1 SP110 PIGBOS1 ZNF442 FARSB TTC12 ZNF197 ZNF605 ROGDI ANGEL2 B4GALT4 NWD1 DNAI2 CAMK2N1 RTBDN ERI2 CREM RCBTB2 POLD3 GSTO2 RXYLT1 PSME4 ZNF391 PSORS1C1 SURF1 PPP1R14B LACTB BNIP1 CDH1 MARCHF2 GAK CDCA8 UTP14C ZNF311 NAPRT RAB5C CCDC191 AKR1C1 LYNX1 CRYGB NLRP4 SNF8 FLNC GPR132 FLVCR1 SPATA3 GOLGA6L4 ZNF175 SMIM19 WDR49 CACNG6 ATP5F1A CBLN1 SYT5 LMOD1 ABHD17C TIMM50 NSUN2 SIRPB1 PPP6R2 BORCS7 POM121C MRPS2 B3GALT1 PROSER3 C8orf82 LGALS2 CA12 DCST2 PASK CP LY6G6D CIB2 ICOSLG PPIL3 SLC5A8 CD82 CYP2D6 TPM2 EMC2 FZR1 NUDT14 NDUFA12 OPA1 RMDN3 TCP1 SLC35G1 COL18A1 SCG5 POLR1B MICB MAN2B2 MICALL2 LGR6 TACC2 GAA ZNF681 SMOC2 C15orf40 CCDC188 RALGPS2 VPS53 NUTM2E CLCNKA ATP6V1E1 KCNJ14 L3HYPDH TNFSF14 TMEM254 VRK2 AKAP8L CANX ZNF462 CHAF1A ZSCAN26 RRP7A CSMD2 VAMP2 ZCCHC10 NTN5 MMP24OS NSUN6 PCYT1A PEX5 CPNE1 NUP62 ANKFY1 DECR2 PER1 EARS2 SLC25A15 IQCN XRCC2 ZNF26 SLC18A1 TRIM35 FPGS AATF DHFR METTL18 NOMO3 WASHC4 SELENOO SRR KCTD21 TPI1 HAUS4 ADHFE1 PCNX1 DDX25 MRPL58 MYOM2 NTAQ1 FAM170A SH3BP5L CPM DNA2 GOLGA7 HEMK1 FLYWCH1 C12orf43 FIGNL1 DLD SERF1B MXD3 AMT ADAMTS4 KNOP1 NDUFA6 LPIN1 ZNF570 RPL37 ZNF470 TCF25 HSD17B13 TRIO TOMM22 TPMT HEMK2 PRPF4 ARMC10 ACP6 CHL1 NDUFS2 TRPV3 YPEL2 CBL UPK1A ZNF17 FOS SFTPD CADM2 LSP1 SPRED2 MRM2 TC2N POLR2C C1orf50 KCNJ1 IL21R VEGFA SLC35E1 MLST8 CCS ARSA NBPF1 RPL13 SLC35G2 CCNB1IP1 MSH2 WDR41 NDUFA10 HIBCH PIF1 MESD FTCD METTL2B PDE8B UFSP2 MED26 RAB8B PROS1 ZNF304 GGPS1 NRG4 PLEC RPL12 NOAZFP SLC30A9 WHRN SFXN3 SLA SEC23B PLEK HLA-DRB1 KHDC1L SEPTIN5 STEAP1B FGFR4 ZNF749 CWF19L1 RABL2B LRRC23 SRRM4 PIGN RSRC2 IGFL2 FCGR1A SPSB2 CENPE TSPAN14 LRP1B ARNT2 SGCZ ARHGEF19 PACC1 KIAA1328 SKOR1 SIDT1 EXTL3 DDO GEMIN7 ATG2B CHCHD2 CCNL2 BKGD ZNF528 TRMO ZNF33B ZNF117 DNAJB14 PRR4 NT5C2 GMPPB PGM2 HLA-DQB1 SLAMF8 SIGLEC11 FAM153A EPS15 EMP2 ZC3H3 FLT4 LDLRAP1 BLVRA DNASE2 DDX42 LSG1 ENPP5 BMP7 CYP26C1 NIT2 BRD2 DRC3 ST13 ABHD12B RESP18 VAPB RUNX3 CDK3 ERCC2 PURG UVSSA ZNF506 COG6 ATF6 TRIM69 RAB36 HSPA12B STK31 RSAD1 CLXN UROC1 TMEM216 ARPP19 ADAMTSL2 TRAF1 IRAG1 DUOX1 OTUD3 HDAC2 AGAP6 EME1 ADORA2B KCNH4 SLC5A11 MRPL20 CHST13 NIPAL3 COL16A1 NGFR CALR ERMAP KCMF1 SLC25A39 LDHAL6A VEZT ZNF577 BICD2 MYOZ3 MRPS9 LAPTM4B OR2L2 ZNF324 HYAL3 CXCL3 NFS1 CENPM RRAGA CLC KDELR3 SH3RF1 NIPSNAP3A ENOSF1 UBE2D4 TBC1D3L CPVL SUSD1 SLC51A MAVS TSC1 CRYZ SFTA2 ATPAF2 NBPF10 SLC2A8 CCDC77 ALLC CHST10 KCNJ9 HSD17B11 MAK16 ATP2B1 WNT5B SMTNL1 PICK1 BHLHE40 RPL19 ESPL1 QPRT THOC3 TTLL1 PM20D1 ADAMTS13 AQP7 RPL9 ZNF493 RNF170 MTUS1 MZT2A BPI ZNF160 NPHP3 ACAD8 ZNF485 IQGAP1 LTBR RASSF9 ZCWPW1 ACOT2 UBE2E2 CIAO2B TXLNB MCFD2 IFT74 HDAC10 FAM228A SNX25 IFT38 CERS5 DOC2B HEBP1 RPS12 GEN1 CRIPT TYW1 NUP42 EMP1 POLI GREB1 CGGBP1 GFM1 GSTM2 KLRC3 CHCHD4 ZSCAN23 ADCY1 C1QTNF6 SUPT4H1 TMEM45B CA5A KRT81 GLRX5 SNAP29 SAAL1 AMDHD1 RRAGD SCN7A TBXAS1 GALK2 ZSWIM7 ARHGEF35 TMEM80 CCNI SIL1 PYGB AMMECR1L ART5 SVBP CPSF2 TSNARE1 TSLP LRRC47 PCM1 PRMT6 NARS2 SIRT3 ZNG1E ISL2 CLHC1 BTBD1 EPN2 NIM1K LURAP1L LRRC61 DDX51 ARHGDIB USP31 CCT6B ZNF138 FAM209B SUMF1 EPX PNPLA7 CLEC4E ZNF334 ADRA1A HTATIP2 CYBRD1 TNFRSF11A SLC25A51 MYRIP COPA POPDC1 TTC38 FBF1 AK8 ZNF273 PRELID3B PPIF UNG SUGT1 SLC39A1 TMEM215 ZNF738 UNC79 SERPINF2 SAP25 OR7A5 CYTH2 CHRM5 NDUFS1 AGAP9 H6PD SNX27 BCL2L13 U2AF2 PRMT2 ZNF589 TECTB FREM1 LCMT2 ZNF519 STMN4 IQCB1 FAM107A FXYD6 IQCJ-SCHIP1 SIGIRR PLXNA2 UTP4 SPATA22 MTRF1L XKR9 SLC38A11 IL32 LRRC37A MORN4 NPRL3 ENO3 AGA SMIM22 GSTM1 TRAPPC3 ZNF559 SYNPO ZNF266 NME1 EP300 EEF1D DPYSL5 EEF1AKMT2 PCDHB8 TH GPR62 PARP14 TIMP4 RAB15 CH25H GSTP1 RIDA SLC25A16 TAMM41 WARS2 WASHC1 XRCC4 CDK10 ALG12 TRIM63 CLCA2 ARFGAP3 ME1 LMF2 COX4I1 DRD4 ARMC1 KYNU DDX59 CLEC19A ATP2A2 UQCC6 GSTZ1 DRC8 SRGAP2 CHRNA5 MUC6 IGFBP3 GNG10 WDSUB1 HOGA1 TMEM129 VPS35 NUDT2 APOL4 PIP RAB29 HLA-DQA2 AGTRAP IFT88 NKAIN1 MFF GREM1 NBPF26 FAM8A1 RRP12 NUPR2 ETAA1 POLR1A UBQLNL TMEM269 SMYD4 OCEL1 DDHD1 TOM1L1 NDE1 OXSR1 GAL3ST2 GGCT FGL2 ZNF660 PEX11G POLM RPGRIP1L SFI1 REEP5 PRSS22 FTSJ3 EI24 UGT3A2 YEATS4 DRAM2 KHDRBS3 CLIC6 DHRS9 IGSF5 SST SHF LRRC46 WHR1 ZNF514 LNPEP SGCA FRA10AC1 ENTPD5 CDC42EP4 PEAK1 NME4 CHGA SERINC5 CRIPTO GPX4 LRGUK FAM221A POMGNT2 EPHB1 ZIC4 GOSR2 ZC3HAV1L KLC2 PRTG CYP4A22 AP1G2 RUVBL2 SETDB2 ZSCAN31 TEN1 SLC31A1 TNS2 CCDC86 NUP54 PARP10 GLIPR1L2 LOXL1 ADA2 CTTNBP2NL BTN2A1 EMC1 CARM1 TIPIN CHRNE LACC1 MYO18A MED20 GGT5 PRH1 EXOSC5 ZNF141 ZNF428 ZNF717 MET EPHX2 CPSF1 UBXN6 COA8 NAP1L4 IGHMBP2 OR2L13 GALNT6 ZNF83 THY1 PIGB HLA-B KLK6 RIT2 PKDREJ SFMBT1 ARHGAP24 XPO4 GPR20 SNX32 CSNK1G3 TDRD6 CROCC GLTP CHN1 SGSM3 GUF1 FAAP24 TMEM220 WIPF2 PCDHA1 LTA4H MMS19 GOLGA6L9 SLC33A1 GATC HFM1 KLRC1 AMACR GARRE1 NTPCR WDR97 MTCH2 ZNF302 CREBL2 JPH1 KCND3 PLA2G5 NDUFV3 ZNF19 FOXRED2 ARF4 C19orf44 COX5A ABLIM2 CWC22 FBLN1 NEMF TRPM1 TMA7 MUC20 ROPN1L DUSP14 INPP5B GFUS CDKL1 GNLY PPP1R15B C19orf33 NAGA NBPF3 ITPA AP3B2 VWA5B2 COX14 LCA5L DSTYK PSMB5 MDK NPIPB2 ASB5 MCM8 KCNJ16 GAS1 NINL TPTE2 KCNA3 SLF2 GNMT VSX1 ARSI MTG1 PSMC5 CEP170B NKX6-2 SLC68A1 HMBS HYLS1 FFAR1 MFSD6 ZNF189 PYCR2 AHRR SETD9 UCK1 GAB1 ZNG1A LYSMD4 PWP2 FBXO46 NCOA7 ATF6B BTN2A2 GSTA1 ACTR1A C9orf153 TXNL4B EIF2A RNASEH2B IFITM3 RIC8A MIB1 PACRGL ODAD4 JPT1 SEC16B ADAMTS7 DLK2 HPGDS MIA3 MRPS33 OR2A7 DNAH5 IL17RA ATAD3C ZFYVE19 APOB NELFCD ASB8 MADD SFTPC CYP4V2 LRRIQ3 TTC19 AHI1 RCCD1 VILL KLB COLGALT2 PTPN13 MICA FBXO7 NAT16 GSDMA CWC25 KCTD7 PSRC1 MUC21 PRPSAP1 CLCF1 ELAC2 RPS26 RFNG AGAP4 RPS9 TRMT61A MFN1 COX11 FABP1 CEP192 SPMIP7 TMEM14B LYRM2 MED27 NTM RAP1B PPIP5K1 HES6 DR1 VPS36 VNN2 DISP2 KIF17 SLFN5 SPATA4 LRMDA TAF3 P2RX4 SPG21 PPM1D SERF1A TSPAN8 CCDC174 OTUD7A C1GALT1 CCL18 VPS11 SELENOM CCDC102A SLC17A9 RGS14 PHACTR1 ZNF143 USP47 RBM6 ARHGEF5 MFSD12 GABRA2 ANKH COMTD1 COLEC11 RPUSD3 TMEM68 CEP85 PLPPR2 MOB3B HSD17B7 MSS51 PPIE LLGL1 MRE11 ITIH4 CENPP BRD1 NEDD9 MTRR PRAME ATOSA SEC61A2 DYNC1LI2 SNRPD1 RAG1 LIAT1 FTCDNL1 ODF2L RNF224 TNNI3K FOXP4 CCDC74B CSTF2T IGFBP2 MORN5 SNORC CCDC170 CA14 SORCS2 RPS11 TESK2 RHOA KRTCAP2 GUCA1B CPSF4L EIF3C SLC52A2 NPIPB9 HLA-DQB2 CCDC32 DRC4 NOS2 WFDC3 BCAP29 AUNIP BTN3A2 GJA1 TRIOBP FBXO36 PPP2R2C TIMM10 EIPR1 PISD COL6A1 EXOC3 ARFIP1 HPS1 AQP5 SLC27A1 MXRA7 DNAAF5 NDUFAF1 RHOH SKI HEXD RTTN CEP95 THAP8 PPFIA2 KLRB1 MSH4 ZNF670 NLRC3 NOS1 ECPAS PKP3 HLA-A AGMO CFAP300 DSCC1 INTS1 PGGHG LYPD6 ACCS COA7 ZFP69 HEATR6 RHD MOBP TRMT61B CXCR1 APOBEC3G GOLGA6L10 PSPH CD59 ZNF419 CEP72 ZNF534 EAF2 DNAI3 STRADA FBXL5 TRAPPC12 ZFP1 STYX TPSD1 ADAM8 ZNF322 ANGPTL7 CBX6 ASAH2B AARS1 LRRFIP2 PGBD1 DBF4B GTF2H1 HLA-DQA1 TARS3 TRPT1 ARL16 SLC46A3 ZNF747 PCDHB11 JCHAIN NBPF9 CMC2 CDV3 ARHGAP28 BICC1 DNAH9 VWA8 BOLA2 THUMPD3 IER3 SWT1 SLC23A3 DUS2 GET1 TMT1A NUTM2B PCDH17 ACO1 C22orf39 SCUBE2 NRG3 TMEM183A UROD ANXA5 KRT83 PILRB FMN2 MTMR2 ERAP2 AKIP1 RCVRN PCDHB7 ANKRD30BL TRNP1 RHBDL3 SLC25A27 ZNF623 FCGBP MDN1 KLRC4 CCDC82 SHPK PMS2 SFXN4 GPRC5D ACSM5 ANKRD42 SMAD4 NDUFAF4 WNT8B SERAC1 NUP85 CRB1 NXNL2 CSNK1G2 TRIM65 DDX6 CLDN15 CDC42SE2 CFHR1 ZNF347 SF3A3 CSRP2 CAPNS1 PINK1 DEF8 KRABD3 TMEM126B LDHC STARD10 ABHD12 SLC13A5 WDR6 NAPG CREBRF COX7A2L ETFDH QRSL1 LIMS1 DNAAF10 VPS28 LRRC37A2 IFT81 KDM3A FLACC1 FAAH ALG3 RABEP1 XRCC1 SKIC3 PIP5K1A CFAP92 TSPAN32 CNTNAP1 TMEM45A GPR108 MCF2L EXOG HLTF DMTN WDR18 NUSAP1 PANK4 BEND6 TIMM13 LHPP FOXN2 SEC22C ODF2 P2RX7 METRNL TP53I3 TMCO4 CDAN1 MAP3K7CL ITGB3 THNSL2 GNB4 CAPRIN2 NUP188 TMEM128 ZNF502 TDRD9 LRPPRC LARS2 RGR PRPH2 RPS28 LAYN ZNF609 SHISA4 LEPROT NAGS SEC14L6 COPE STON1-GTF2A1L FLT3 ZNF195 MRS2 NSUN3 RSRC1 ZNF586 RPP21 GSTM3 GSKIP ELF1
